Source: Rummagene, which extracts columns of genes from supplementary tables. Genes are given as human symbols even where the study used another organism, and not in the table's order.

Genes (10): ACTA2 CD44 COL1A1 ENG FN1 MCAM NGFR NT5E OGN THY1
Column: 432_2024_5787_MOESM3_ESM.pdf-0-Unnamed_19

Genes (6): ATP6V0D2 BCL6 IRF8 MAFB MKI67 TOP2A
Column: 432_2024_5787_MOESM5_ESM.pdf-0-DCSTAMP

Genes (24): E2F1 E2F8 ESRRA ETV5 FOS FOXO3 FOXO6 GATAD1 HIVEP2 MAF MEIS2 PBX3 PITX1 PKNOX2 SETBP1 SOX2 SOX9 TBP TFE3 THRA ZBTB40 ZNF425 ZNF432 ZNF611
Column: 432_2024_5787_MOESM5_ESM.pdf-1-Unnamed_8

Genes (11): CCR7 CD274 CD3D CD3E CD8A CTLA4 IL7R LAG3 LEF1 SELL TIGIT
Column: 432_2024_5787_MOESM6_ESM.pdf-0-Unnamed_1

Genes (13): CXCL13 FOXP3 GNLY GZMH HSPA1A HSPA1B IKZF2 IL2RA KLRB1 KLRC2 MKI67 MT1X TOP2A
Column: 432_2024_5787_MOESM6_ESM.pdf-1-NKG7

Paper: PMC11271355
